Source: Rummagene, which extracts columns of genes from supplementary tables. Genes are given as human symbols even where the study used another organism, and not in the table's order.

Genes (6): CX3CL1, CX3CR1, MRC1, GAPDH, IL10, CD86
Column: 40035_2018_Article_138.nxml--Primer
Caption: internal control for gene level. The primers sequences for qPCR were summarized in Table **1**  Primers for qPCRGAPDHCD206CD86INOSIL-1βTNF-αArg1CX3CR1CX3CL1IL-10

Paper: PMC6309063
